Gene lists read by software from the paper's tables and supplementary files (Rummagene). Names were converted to human gene symbols, whatever the organism studied; row order is not kept.

Genes (7): ANGPTL3 APOA5 CILP2 GCKR LPL MLXIPL TIMD4
Column: v1.xml-Table_2-Locus

Paper: PMC4315146
